Paper: PMC11814191 (part 3 of 4)
Source: Rummagene, which extracts columns of genes from supplementary tables. Genes are given as human symbols even where the study used another organism, and not in the table's order.

Column: 41467_2025_56821_MOESM3_ESM.xlsx-Supplementary_Data_8-Unnamed_16
Genes (1410): SESN3, PKD1, PRXL2A, PPP1CB, CLUH, TBC1D24, KCTD8, USP43, PLAG1, HS3ST4, PRKCQ, SESN1, ZNF860, SAMD4B, PPL, LRIG3, TRAM1L1, PPP2R2B, ELOVL2, ENAH, DUSP1, IQCN, GPATCH8, HSPD1, GPC5, SRPK3, SCNN1D, RILP, CKB, ARL5B, PLXNA3, AR, RALYL, SH2D6, IER2, DBN1, ABCA2, SNX10, NUDT13, DLL4, MAN1C1, SYNE4, SCML2, PPP1R1C, BTG1, RNF19A, INA, VSTM5, CLDN9, CLCN5, NXF2, MCOLN3, LIN28B, RCAN2, RAB15, FAM107A, STK24, PRRG1, CPD, TTC39A, PHF13, GALNT18, ZNF750, SLC22A3, TTBK2, TNNT1, IGSF11, MESP1, CD82, RPS6KA5, CTSE, PYGM, TMEM145, TMOD2, XIRP1, PRKCD, NFIA, TRIM36, SERINC5, DNAJB4, EBF1, UBE2H, HSP90AA1, DPYSL5, SOX14, MAK, DONSON, OSBPL1A, C1orf226, BTBD19, UNC80, CNGB1, HSPB1, GRM7, IRX2, MYO1H, SLC9B2, PEX11A, KIF5A, TRPM5, SPATA2, STXBP5L, EEIG1, ECHS1, TOB1, USP24, HSPA8, RRP12, DNAJA1, TDRD12, CEP85, PPFIA2, TBC1D1, C1orf74, MKX, LZTS3, FSTL5, ROM1, MYBPHL, PLCD4, MAMDC4, COL14A1, ROR1, H2BC4, MYO6, PRR15L, LAPTM4B, NFIL3, RIBC1, SULT1C2, L3MBTL4, ZBTB5, MKNK2, GLB1L3, OSBPL7, PISD, CYP2A7, LIFR, IRF6, NALF1, CCDC126, FILIP1, MGAT4C, USP2, NACC2, FAM131C, AFP, CALD1, ADD3, ASAH2B, MARCHF1, JDP2, KMT5C, EVI5, TRAF4, PCDH17, ABLIM2, KIF1B, PIK3R3, ENAM, DIPK2A, C1orf54, MAP2K3, PPP1R15B, SUCO, ARHGAP33, NUP98, KLF12, KHDRBS2, TMEM255A, DMPK, PAK1, IDI1, PDE6B, NUP153, COL2A1, TEKT1, CCND2, GLYATL2, SLC29A1, CRIM1, CRACD, KCNH7, GADD45G, SFTPD, GPHRB, KCNJ9, KIF18A, MASP1, CRY1, TP53INP2, PFKFB2, CIMAP1C, RFESD, EXPH5, DDR2, DAPL1, OGDHL, CCKBR, DKK3, ALDH4A1, ARMC12, IRS2, BCAR1, PCMTD1, ROGDI, SSX2IP, GRIK2, SGCZ, ARHGAP29, AP1S3, DEPDC5, PCDH9, H3-3B, MLF1, TMT1A, KNDC1, BSX, NCEH1, SOCS3, SIX2, HSPA1A, AIM2, SPATA9, GREB1, MYO9A, CAMK4, ARHGAP19, CCDC85A, CITED1, NWD1, SCN1A, FBXO10, BOC, SAA2-SAA4, DUSP8, SHC2, PLCH2, ARHGEF26, RIMS3, MED25, RNPC3, ZNF135, LIMCH1, GRIA3, ANKRD13B, LANCL3, ZBTB7C, ANKRD35, ATP1B2, RTN4RL1, CACNA1H, MIOS, SLC5A3, MYLIP, COXFA4L2, RTL5, ZNF503, PLEKHH1, FADS2, PCDH10, SPSB1, CSPG4, FGGY, PSRC1, NARF, TMEM178B, RPRM, FOXJ1, CADM2, MPP2, SEMA4B, SCN1B, BRD2, MAP1LC3A, SMC6, PCSK5, ADCY2, CITED2, OLFM3, ACOT11, NEFH, ATXN7L2, CRTAC1, STX19, GCK, BCL6, ELMO1, SUN1, RTL8A, EFS, JAK2, CCL28, H2AC25, MCF2, EIF4A3, PROS1, RHOU, SH3GL2, LDLRAD4, CAMK1D, TGFBR3, HK1, EPHA3, MAPK8IP1, KLHL32, SORBS1, RBBP9, ZFP36, ACTG1, MAN2A1, ENTPD3, CXCL13, EFNA3, NOL4L, KBTBD12, INSM1, NPPC, DENND5A, CAPSL, IGSF9B, ALKBH2, EHD3, CDH10, INKA2, ADORA1, CRYAB, LIPG, ASIC3, RIMS2, ALPK2, NDST4, POLR3A, DZANK1, ERAP2, SCN3A, MAEL, ATAD2, CHCHD7, CRIP2, HSPA1B, KCNIP2, DCX, SAXO6, NAA40, SUFU, EPB41L3, PNOC, NPAS3, SCARA5, TRIM62, MXD1, H2AC6, CHAF1B, PAK5, GRAMD2A, QPCT, ENPEP, ABHD5, MLXIP, TEDC1, CLU, SULF1, AMY2B, YJEFN3, FADS1, CA8, NXF1, STK32A, SREBF1, CCNG2, SCNN1G, CDAN1, MAP7, PLEKHH3, DRC11, BCLAF1, SPMAP2L, SRC, EDN3, IRF7, PLCB1, SEMA6A, EZH1, YBX3, SLC25A33, RAPGEF2, TPM1, BIN3, GRM8, LINGO2, PRKCG, H4C8, KRABD3, SPDYE21, DMRTA2, C21orf91, ZNF365, CAMKK1, SRRM4, NR2F2, CCNJL, SLC2A3, CDKN1C, NTM, PIM1, MT1E, SYT10, TBX19, BRD9, MAP1B, SBNO2, DNAJA4, MMP16, KCNH5, TRIM3, FGFR3, CALB1, DGKK, MISP, KRTAP5-1, DTNA, SCGN, LDHA, ANK3, CACNA1A, RELT, GALNT13, TENM3, MADD, TUBB2B, MAB21L1, KIAA0232, MID1IP1, F3, GAMT, H2BC8, ZNF76, KANK4, FUT2, FOSL2, MPP3, INAFM1, SDK1, H1-6, PLK2, SERTAD3, KLF13, MRLN, NOXA1, CERKL, PRR15, SVIL, LTA4H, PRTG, SLC22A23, NNAT, CRY2, MCC, CABCOCO1, HAS3, VIPR1, NCAN, CLIC4, TUBA1A, CALN1, FREM1, SAPCD2, ZNF385A, MAST4, EZH2, EPHB2, MAN1A1, MATCAP2, PARD3, SLC8A2, PLK3, HEXD, CYTH3, ZBTB47, CACNA2D4, MAP3K20, MYLK, ZBTB18, MEDAG, DDX3X, PAQR8, ACADL, ACOX1, BMAL2, TLCD1, IFI44, AP1G2, RFX2, LAMC2, MROH8, CNTN3, HSPB8, FAM117A, EXTL3, CNTROB, DAAM1, DUSP10, SEMA4A, CPLX1, BANK1, SLC44A4, ZMYM3, CCND1, H2AC18, STEAP3, NMT2, CENPC, H2BC18, BHLHE41, PAK3, TMEM108, AHI1, ZSWIM6, P4HA1, STX1A, ODAD2, FAM241A, IL6ST, KCNJ10, MEIOSIN, IL5RA, ZNF804B, RSKR, ASAP3, KCNC3, MANEA, ONECUT1, GRIK1, RHOQ, ANGPTL7, FGF14, CLCN2, CCNYL1, EMB, SYN2, KCNQ5, SERTM1, CEMIP2, IGSF21, SMARCD3, RALGPS2, TMX4, PRKCA, MATN2, RPGR, WNK2, PPP3CA, DPYD, SP6, NMNAT2, PNRC1, CASK, GET1, SEPTIN9, SERPINF1, SERPINB1, SCD, SLC6A5, MMP23B, PBLD, LYPD1, YPEL5, RIMS4, SST, ZDHHC11, TTLL5, PPM1L, FUT9, WNT9A, STUM, COL11A1, WDR93, BMPER, PARD6G, DNAAF2, UNC5C, TEX14, FARP1, KCNE4, PLA2R1, GPR12, RASSF6, MTERF2, WEE1, GTF2B, FAM13C, SCG2, VLDLR, ELAVL4, FAM168A, NHERF1, POP1, ANGPTL5, MMP15, SERPINE2, PLEKHA6, PAGR1, RAB26, STK39, SAA1, ALKAL2, AOC1, GRHL1, ZNF446, NECAB1, FOXO6, ARID5A, KLHDC8A, SNCG, SOX3, GABBR1, NOS1AP, PROM1, TUB, ADAM22, USH1C, KLF9, CDH1, TTLL7, PGM2L1, SCUBE3, H2BC21, PDE4DIP, TANC1, FBXL7, MYH7, LDHAL6B, NECTIN1, ARHGAP32, VAV3, CFAP69, DMD, SSTR1, ERF, SPACA6, SYT9, TOM1L1, CATSPERQ, SPAG1, SKIDA1, RGS11, PER3, PTMS, IKZF4, SV2B, ERICH5, LRCH1, ZNF692, NIN, SH3BGRL2, GAPT, MAP7D2, ZMYM5, HIF3A, RADX, HPGD, ZNF334, CLN6, UNC13B, TMPRSS6, HFE, JPH4, SMTNL2, PKHD1L1, TBC1D4, SPATA46, FMO5, C4orf33, SLC7A11, GNB3, TCP11X2, PACSIN1, NDNF, HRK, NASP, EGR4, FERMT1, GAP43, ELOVL5, RAB39A, ICA1L, C5AR1, PATE2, DRGX, BCL2L11, EPB41L2, BAG3, ID1, LBH, SELENOI, ITGA3, NME9, GPR162, RHOBTB3, CCDC85C, TEX2, TMOD1, PLEC, CIT, SPIRE2, SYNM, FEM1C, PHLPP1, ZFAND5, NALF2, BCO1, WHRN, CFAP300, SLC6A8, MAPT, CDC42EP4, CHL1, SANBR, CNP, SLC26A2, ZNF157, MYO1E, GDF11, H1-1, VWA5B1, BLCAP, HCN1, SUPT6H, KCNH3, KIFC2, FOXN4, TMEM178A, ZNF251, CHKB, ANKS1A, ARFGEF3, PARD3B, TIPARP, SEPTIN11, NEU1, PUSL1, DEFB132, LONRF1, PLSCR4, LRFN5, SPESP1, JAK1, CCDC200, ABHD16A, EGFR, RASEF, SH2D7, PLCE1, CBFB, ZNF460, H2BC26, JUNB, LMO1, CCDC180, ETV6, TIMP2, TRIM9, MAP3K12, PLN, ACTRT3, EZR, EYA1, LAMP5, CAT, JAKMIP2, DPY19L1, PCDHGB2, LOC102724594, STMN2, CNTNAP5, CNTN5, H2BC7, EGR3, M1AP, PPP1R36, CDH2, KCNB2, KCNA1, SPEG, SPPL2B, GLUL, ISL1, OBSCN, MPZL3, DDAH1, AMOT, ZFPM2, ZNF280A, PM20D2, CAPN10, XK, NRXN1, ANKRD55, BAIAP2, HDAC9, PRKD3, COL8A1, GMPR, APLN, PNP, SBK1, DCUN1D3, ACAP3, SHISA2, NDUFAF7, BEST3, ARHGAP10, CLUL1, ADCY5, NRG3, DRICH1, CCDC8, MDGA1, BMP6, COBL, STOX1, MCL1, LRRC8A, CACNB4, PRKG2, MBD6, REC8, PRMT8, PBOV1, MIDN, SLC17A4, CHORDC1, CACNA1E, PLEKHM3, TRPV4, LRRC45, NEUROD1, NDRG4, ECHDC3, ZNF473, BMAL1, CBX4, KCNH6, SIMC1, GABRG1, ULK1, UBE2E2, KLF4, SLC25A25, RGN, MBNL2, BHLHE40, CEP85L, HIPK3, TSC22D1, PIK3C2B, HS3ST5, PDE4D, RNF212B, UBASH3B, EGLN2, ARL15, KLF7, ITGA4, C12orf56, URB2, CTNNBIP1, PCDH11X, TNFRSF12A, PSD2, KIRREL3, DLG2, RRAS, ADAMTS8, TP53BP2, IFRD1, NBPF1, ZNF628, FAM53C, LMOD1, DBI, DSCAML1, PLEKHD1, ABTB2, IGF2BP2, SYT1, SUSD4, CD34, NAT14, GRIK5, PTPN13, NUP62CL, VCL, RNF11, RHOB, IKZF2, GCLC, KDM4A, ITPR2, TACC2, KPTN, CLMP, UACA, MEX3B, SIDT2, SLC34A3, PPP1R16A, TTLL3, SPSB2, MAPK12, DDIT4L, ZNF521, MAP6, CDK6, ZDHHC21, ACSL3, METTL27, MRO, ENTPD2, CSRNP1, EGR1, MIDEAS, FGD4, KLF10, MYH11, OSBPL6, NIM1K, NAT10, ZDHHC2, RND3, AGT, CCDC74A, FOXO3, LDB3, ZNF728, SPAG6, SLC29A2, KCND1, CORO6, CNKSR2, ANKRD24, ECHDC2, NPAS4, DNAJB1, SEC14L6, LGR4, COL25A1, SMIM5, NAV3, ADGRL2, FGF12, MKRN2OS, CEP295NL, TBX20, IL1RAPL1, TLE1, CFAP20, MAP3K15, PXDC1, NTSR2, FUT1, ACER2, PLOD2, FBXO27, MAGEA1, PKNOX2, FASN, SLC7A4, RAB3C, GFOD1, XDH, DNAJC27, VSTM4, RASD1, PLB1, EPHA7, SPOCD1, RBFA, RYBP, EPHA6, SPTBN5, BZW2, ARL13B, TRPM3, DYRK3, PLP1, RPGRIP1, SEPTIN4, SLC24A2, SSC5D, EDA, ABCC8, CCDC24, NGFR, H1-0, MROH7, SAMD11, TMEM53, LRRN3, WDR5, TMEM31, CTH, MYH10, CCK, DTX1, TRNP1, EPPK1, CLEC14A, CIB2, FXYD6, KCNJ2, CUEDC1, ADGRV1, PLSCR1, LRRN1, TMEM184A, JPT1, CLDN6, DLX2, SULT4A1, PRKAB2, CLSTN2, TEAD1, UNG, PHYHIPL, FILIP1L, ITGA2B, NHS, SLC19A2, CD47, SAA2, KIF7, LMTK1, GPR137C, CALCRL, OSBPL10, PCDHGA10, C22orf39, PCP4L1, MOK, JMJD1C, OGA, NEDD9, NCKAP5, TSPEAR, LMNB1, TIMELESS, RP1L1, CRACDL, SACK1G, ZSCAN1, ARIH1, CERS6, TSC22D2, ONECUT2, ATP11C, SPATA31D1, NHLH2, NPEPL1, KCNT2, ZNF208, KLHL25, CPNE6, TLN2, SIX1, ACVR1C, GRIN2B, NUFIP2, IGFBPL1, H2BC11, PCDHB4, ZBTB16, HPX, MAPRE2, TNFAIP1, FAM107B, ID3, B3GLCT, MAP3K14, NRP2, CHRDL1, RIPK1, ENTREP1, MS4A8, USP27X, FAM117B, CCDC78, PCBP3, CDH7, JAM3, DCLK2, TMA16, TSC2, H2BC6, TCP11X1, CDH20, CACHD1, KCNC1, KHK, KRT8, TSPAN18, GJC1, NKAIN3, ABHD1, TMEM38B, HELB, SLC17A3, UGT2A1, ABHD17B, COL21A1, PHC2, SSBP3, PRKCE, RCCD1, PDLIM5, AHDC1, ZNF423, ADGRB3, RHEX, FEZ2, XKR4, RAB3B, FAR1, GOLGA6L7, FRMPD1, KCNK2, CHST8, HSPA6, PCSK1N, KITLG, MAPK11, H3C6, GPA33, ABHD12B, LDLR, TRH, FHIP1B, NOL3, NOS1, HSPB6, SEMA4G, DGKB, NSG1, NANOS1, ATP7B, RORB, EPCIP, LLGL2, NEB, TRIM71, CYSLTR2, UNC5A, ZNRF2, CA1, DENND4A, S100A13, SRSF7, CCNF, MARCHF5, GJB2, WSCD2, ITGA6, MAP3K19, HOMER2, ZFTA, ST6GALNAC5, SAMD5, C3orf18, DIPK1A, KIF1A, TNIK, FKBP5, HSD11B2, SETBP1, G6PD, STAT3, EYA4, PCDH19, FOXB1, PTH, ZNF467, INTS6, NDFIP2, ATP8A1, MAGI3, PKIA, MAMSTR, P2RX2, GNAZ, FGD6, ATF3, RASA4B, SLC9A1, ZNF804A, TTC23, TDRP, PLIN1, KCTD16, FZD5, RSPH4A, HOMER1, TMTC2, GTF2IRD1, FAM171A1, ABCA7, CNOT12, TRPM6, AMIGO1, INPP5J, RGS4, CACNA2D1, ZFPM1, ANKRD42, PLD5, GRIA4, CPNE9, EGR2, BTG2, MAP2K6, CHST9, SNX7, GZMK, KLHDC7B, PEG10, AVPR1B, SLC22A16, GLIS2, ID4, SIK2, MTHFR, CDKN1A, KDM1B, CA13, DLGAP1, DOK7, TBC1D2, RREB1, ABCA12, NOL4, CCNL1, ITIH5, TNK2, ARL4D, STMND1, ADPRHL1, CHST2, FAM111B, H2AX, ABTB3, DISP3, CPNE4, ATN1, GEN1, COL28A1, KIAA0040, IPMK, LRRC37B, GRID2IP, FAM110B, SEL1L2, DCBLD2, TRPV1, PRRT2, P2RX6, ZNF511-PRAP1, REM2, ADIPOR2, GRID2, PGCKA1, PRDM10, OGFRL1, ACSL1, MEI4, NFKBIZ, SPOCK3, NTRK1, TMEM229B, TTC21A, EPS8L2, IRF1, HMGCS1, HSPH1, GSTM2, TEX26, FBXO2, TPST1, SKI, PRRG4, LRRC71, CARTPT, ATP2C1, ZFAND2A, NPNT, ENPP5, GAS2L1, NEFL, PDLIM7, EXT1, H4C15, NLGN1, PPP1R13B, FA2H, UBC, CASP3, SH3GLB2, DHRS13, CLTCL1, DENND6B, USP54, CRISPLD2, ID2, SMIM10, ANKS1B, NR6A1, HOPX, APC2, OR2H2, ZMAT4, ILDR2, FNBP1L, SLC8A1, MAFF, RAC3, IPO5, GLDN, PEAK1, CFAP210, TUBB4B, ANO10, SLC39A8, NOX5, NOCT, POU2F1, MYPN, ADARB2, CA10, STARD4, TRAM2, PDE6A, PEAK3, JUN, SYNPO2, ESRP2, WDR47, ETV7, INSC, FOSB, ARRDC4, ZBTB8B, SOX6, CAPRIN1, RASA4, HDAC10, PIANP, STK36, SLC28A3, ZNF516, MAP4K3, PON3, DALRD3, CLASP1, DNASE1, ADGRG2, RXRG, EPS15, CTNNAL1, CMYA5, RAI2, MSGN1, RHBDL2, ZNF385B, C10orf71, SLC32A1, PALLD, AGMO, KCNH1, ESM1, KLHL1, PEA15, ARMH1, LRP1B, OPCML, KIFAP3, MARK1, CCDC92, PDE5A, CHD1L, FRMPD4, ZNF662, DYNLT1, CNKSR3, TUBB3, FAM171A2, NEFM, H2BC5, GAB1, RASAL1, GRAMD1C, DOK4, PITPNM3, ARHGEF3, CAPRIN2, LRRC1, MRAP2, TP53AIP1, AZIN2, TLCD4, ING1, NRIP3

Column: 41467_2025_56821_MOESM3_ESM.xlsx-Supplementary_Data_8-Unnamed_20
Genes (1315): DRC1, RNF43, ALOXE3, ZNF804A, UPP2, DLL4, NLGN2, EPN3, ENPEP, SOCS6, ZSCAN1, GSTP1, GAMT, EVPL, RUNX1T1, CLU, DMRTC1B, SYN2, ADAMTS19, NCDN, ISYNA1, PNMA8B, TJP3, STBD1, SERPINI1, SEPTIN3, ATP1A2, EXOC7, RBP1, RGN, GAL3ST3, ABLIM1, NUMA1, SSH3, SEPTIN4, GATA3, APBB1, DNAJC6, SLC32A1, ACBD7, RBMS3, KAT2B, MUC5B, HGD, RAB5B, CCHCR1, PCDHGC3, FAXDC2, PINK1, POU2AF1, PRSS22, PAK1, FAM171A1, NRSN2, ADRA2A, CHGB, MPP2, GRB14, FNDC10, PCDH1, CLCNKB, PPP1R1A, PRNP, LUZP1, SEMA6D, RGL3, SPINT2, ITIH5, DYNLT5, ELFN1, PALM3, LAMC2, FRY, TNK1, NR4A1, SFXN3, SEZ6L, DGKI, MID1, TGFBR3L, FKBP1B, STIP1, EFNB3, PAQR7, RTN3, LHB, SEMA4G, GRM1, AP1AR, NR5A1, NECTIN2, SLC7A11, KCNN1, DNAJA1, GSTM4, CREG2, PDE7B, SLC30A10, BAHCC1, PIK3C2G, B4GALNT1, SKIDA1, CRYAB, SLC27A3, TMEM14A, ECRG4, GRIA2, CRB1, NKAIN3, NCAM1, BEST4, INPP5J, PEBP4, SACK1H, GYG2, EFNA3, TPST2, ITPRID1, LIPF, DST, ASTN2, SIX4, GNRHR, H2AC6, NPNT, PCSK1N, ACTG1, TMSB15B, MYORG, TTLL12, FBXL7, BSPRY, PPIL6, SPTBN1, PRELID2, KLHL23, DCDC2, ASGR1, KCNG4, ZCCHC12, BASP1, ARPIN-AP3S2, PRDX2, HMGN1, KCTD14, DDIT4L, FOXN2, FBXO6, GPR6, LRP1B, ZNF48, ZNF853, DIPK2A, HAUS7, FIG4, NDRG2, OGFOD3, C7orf57, KIAA1549L, ZNF275, STARD9, PRKAR1A, SLC6A5, AIF1L, DPYSL5, LIPJ, TMEM35A, DAPL1, ANKS6, ZNF738, MAP3K21, DTNB, STX3, BEND6, MAML2, VMO1, GRINA, HYAL4, CMC2, CTSV, RRAGD, OOSP3, NCAN, TENT5C, CEND1, TTR, ADCYAP1R1, CYP7B1, GLUD2, MED25, COL2A1, GARNL3, WBP2NL, OLFM3, SPTB, ARL2, ARHGAP32, LY6H, CHADL, ABCB9, FAT3, HFM1, NSG2, NCMAP, EGR2, TUBB4A, AMER3, ENOX1, SLC8A2, FBXO17, RGS11, SIX1, TSG101, NRG1, EPHA1, TESK2, SAMD3, OVOL2, TRIP10, MEX3A, FADS2, POGLUT3, WASF1, GLRA2, KL, SMIM24, OAZ2, HSD17B12, FSCN2, TEX9, CPNE5, APELA, DSG2, CACNA2D3, DOP1A, CCDC148, PLP2, MLF1, SLC9A9, GPR19, DOCK3, FNDC4, CYGB, SLC16A5, AHCYL2, GPR75, VGF, DNAJB1, GSG1L, SCN9A, LPAR3, VAMP2, BAD, LCN12, PRICKLE1, BMP5, GRAMD1C, RFFL, ARHGAP20, WDFY2, STAC, SDC2, LMNA, LETM2, ZNF836, SLC35F1, POMGNT2, GPM6A, SMIM10, PRCD, GATA2, SH3BGR, TRIOBP, PKP4, TUFT1, ZNF888, CRYBA2, CHAD, MBOAT7, ARSI, SNCB, NYAP2, ELOVL7, KLHL41, SCD, GSTM2, CNPY4, OIT3, NLRP14, CNTN1, H3-7, LRP4, MCHR1, CAB39L, SLC68A1, DNM3, PLD1, PAK3, GPRC5A, RNF175, TNFRSF12A, TMEM196, RNF217, IGF1R, BCAM, CLMB, VWA5B1, C22orf42, SLC24A2, EPHA10, MYO3B, CTNNA3, RGS22, SLC29A2, HACD1, BRINP2, B4GALT6, FHL2, SGIP1, SPINT1, LMO3, C7, PLCZ1, TMEM64, CSMD3, NCAM2, LGALS2, SLITRK1, PITX1, PCOLCE2, C3orf18, PRKACB, RADX, TIFA, PDLIM1, IL13RA2, FCGRT, PBX1, APLP1, HMGCLL1, MSANTD4, SH3D19, TBPL2, HECTD2, NAALADL1, PLOD2, SIX6, CDC25A, GPSM1, PNCK, PDZRN4, FRMPD4, PPP1R1C, DNTT, ZFPM2, FAM184A, LY6E, FBP1, COL21A1, ARHGAP12, PLD3, CALM3, ENTPD2, RBM11, HCN3, ARC, WFDC1, LMOD3, LMCD1, PPP1R12B, PON1, LRATD1, CA10, CYP11A1, GNG3, CDH2, MPPED2, REEP2, TVP23A, IGSF9B, OTUD4, ANKRD53, SCN2B, RHOV, PPDPF, H2BC7, SOCS7, LRRC3B, SMARCA1, LRRTM4, CACNG7, GJD2, LSAMP, SDC4, KCND3, C11orf16, ADCY5, ATP2B1, ATN1, C2CD2, ROR2, MARCKSL1, CNNM1, KIF1B, CX3CL1, COBL, STAR, NXNL2, MT3, YWHAQ, CNN1, PEG3, SPEG, PKP3, CALY, MCU, SPATA20, ADGRD2, CACHD1, TES, ZNF626, EPDR1, SINHCAF, LONRF2, NEO1, TACR1, DMKN, SLCO4C1, DUSP15, CSRP2, SCN3B, SLC17A8, SPOCK1, RAX2, HMGCR, REM2, DHRS2, EDIL3, SLC4A10, TMEM200A, RRAD, CBX5, CCDC80, ALS2CL, ISL2, SH2D4A, DOCK7, CEP85L, CDH10, TMPRSS2, SOX15, NYNRIN, GOLGA8Q, NFATC4, SLC25A27, TRPC7, TRAF3IP2, SLC44A4, GPX3, EFR3B, CTXN1, KCTD11, RD3, CKMT1B, SRCIN1, BMP4, ABHD14A, VSTM1, USP35, VAT1L, HSD11B1L, H4C14, ADAM22, PLA2G2A, H2AC8, SEMA7A, MAST1, RIMKLB, ZNF580, SAXO2, ANO3, STRA6, WLS, SMUG1, MAP1B, SLAIN1, CDK18, PRELID3A, LRRK2, SLC26A9, SEMA5B, PCED1B, MBOAT2, LRRC75B, DLG4, TTLL9, SHH, MPP3, RTN2, CA12, SLC5A8, PIP4P2, CRYBG2, C10orf143, LIMA1, ZNF703, FAM124A, COX7A1, GPR3, PPP1R21, GRID2, PCBP4, H3-3B, CCDC158, TESC, KCNA4, NRIP1, VTN, MLLT11, SSC4D, HSPA1A, TOMM34, TGFBR2, MEGF10, ARHGAP24, CAMSAP3, GPLD1, CAPN2, TCEA3, SREBF1, SLC13A4, FOSL1, FAM110B, SRF, AMER2, RHOC, WDR47, CRACR2B, CD200, SYNGR1, SMARCD3, KLC3, KCNA3, SULT1A1, DAPK1, PIWIL2, SPRR2F, EBF3, A2ML1, HHATL, SPECC1, KCNG3, RUNDC3B, RPE65, LRRTM2, PDLIM7, FGFR1, CHD3, NR0B1, CA11, QPRT, DNAH9, WASF3, GSTM1, CDC42EP3, KDR, PRKAR1B, FMN2, NRG2, CLCNKA, TNNT1, CACNA2D4, ACKR1, IDH1, MRPS6, LEPR, DBN1, ADAMTSL1, DBNDD2, CCDC195, CERS6, DCX, PCBD2, DNAH12, PDE1C, CTRB1, ZCCHC18, RAPGEF5, SLC35F4, RAB25, B3GNT7, CLIP3, AKAIN1, NPW, TCF4, P3H2, C1orf115, SAXO4, RPS4Y1, RTBDN, ACTL6B, ZNF777, SLC23A2, FAM241B, HDAC11, ERBB4, SH3GL3, UBALD1, DGAT2, ADARB2, CSRP1, PPL, ERICH3, PDGFA, IGDCC4, VSTM2L, IGSF8, WNT2B, NAT16, PRR16, TMA7, EXPH5, MDK, TACR3, ZNF326, IRF6, PDP1, DNPH1, LDOC1, NHERF1, CHAC1, VCL, MYL11, RFX1, MAPRE3, PACSIN1, KCNA5, ARL9, CHN1, FRRS1L, H1-2, IGFBP5, TRIL, CCDC68, CALM2, MAOB, TMC4, HTR1E, PIGZ, LIPK, NIPAL1, WBP2, HMGN2, CHGA, FRAS1, UNC13C, TAFA5, MEIS3, JMJD1C, PRRT1, PGM2L1, NEBL, KLF8, SGMS1, ARHGEF17, ITPRID2, CACNB3, RASEF, CADM4, HSPB1, ANK2, NRK, AGBL4, LRFN5, ROBO1, EGR4, VANGL2, FAAH, ENO2, SOWAHB, TMEM63C, MISP3, STARD10, STK26, TDRD10, LASP1NB, FZD3, ZFHX4, CRABP2, UNC13D, FAM43B, ERICH5, ACSF2, WNT11, BEND5, ZNF681, ELAVL3, LAMP5, MMP26, SVOP, CACNA2D1, GOLIM4, MAGEC3, PLEKHA5, SORBS1, LRRC4, GFRA1, FBXO27, CADM1, RERGL, SHROOM3, ZG16B, VSX1, SLC33A2, FBXW12, RIN1, CHST3, PPM1N, GABARAPL2, DDAH1, BARD1, FILIP1L, NECAB1, TMEM8B, PIK3C2B, PDE4B, PRTG, IPCEF1, TUNAR, PRXL2B, STAMBPL1, PCDH7, PARVA, COL6A1, ADGRB2, CNTN6, EPS8L1, SPSB4, DENND2C, EPHA5, APBA1, MARCKS, DPF3, PNMA3, KRT19, CXXC4, SNX22, CDHR1, LGR5, CD59, ABHD15, VWC2L, FSHB, GFRA2, SPON1, SPARCL1, PID1, SERPINF1, ACHE, NENF, DPYD, AAMDC, SULT1C4, INA, EPHB6, ARHGEF16, GALNT12, RMDN2, LPCAT4, GSTT2B, FLRT3, TNFRSF11B, KISS1R, STRIP2, KLHL32, DMAP1, TSPAN33, NME4, SOCS2, ARL3, STARD4, GRP, RNF5, ITGB8, RCAN2, ATP1A4, EIF4E1B, CHST4, TMEM244, NR6A1, RAPGEF4, TUSC2, TSGA10, C8orf88, CACYBP, GNAI1, BCL9, OCA2, CFAP300, FBN1, TMEM151A, PLIN5, IFI27L2, RSF1, PTPN3, FOXL2NB, ARHGAP23, BRINP3, LAMC1, KLHDC8B, GNB3, YWHAE, SDR42E1, THSD4, MUC12, ATP1A3, SH3RF1, CALM1, SCRT1, HSBP1L1, DCC, TLE5, NAB2, IGSF5, CLDN1, PRLHR, GLRA3, ZNF385B, SYT9, HSPA1B, LRRC73, LRRC28, HPCAL4, DIRAS2, BTC, NMNAT3, AKR1C1, APC2, ODF2L, HS2ST1, PCSK2, PDE8B, STAP2, GLI4, TMEM130, PITX2, PPP1R9A, SLC10A4, MGARP, GSTCD, BPIFA2, GOLGA6L7, PPP2R1A, GALNT7, HSF2, NRCAM, COLQ, SV2B, MAPK13, CYP2S1, SFTPD, AGBL1, MAGED2, WFDC2, LDAF1, NOL4L, ADAMTSL2, KCNK3, PLIN3, NHLH2, TIMP1, GIPC2, CERS2, PTPN20, SHROOM1, ZFP92, KCNMA1, CYSLTR2, PJA1, RARRES2, TSPEAR, SMIM45, RNF182, SLC12A1, PNMA6F, KCNB1, ATP2B3, LRRTM3, PCDHA5, TCN1, CBLIF, ZNF704, BCO2, DLGAP3, SIMC1, LURAP1, ARHGEF12, CHRM4, B4GALNT3, FBXO44, POLE4, HOGA1, C11orf87, CNRIP1, FAM149A, NR2E3, XAGE1B, SLC4A3, ANKRD18A, SRSF12, ATP1B2, ZNF850, INHA, LYPD6, ST6GAL2, SPMIP6, FGFBP3, CCDC85B, DDX3Y, SLC6A11, ST3GAL4, RNF128, LGI1, ZAR1, CFAP74, TRIM47, NECTIN3, DNMBP, FLOT2, PRICKLE2, MYH14, ISM2, PAPPA, KCNC4, CCDC33, DHDH, ZNF730, WIPF3, ADGRL3, PLA2G1B, KIF5A, ADAM29, PKM, PWWP3B, MAP1LC3A, GOLGA8M, VASH2, METTL27, MYCBPAP, CACNG8, TMEM94, TMEM170B, C10orf67, LRRC53, DYNLT2B, PTPN13, SLC8A1, GPRIN2, PAQR9, FOLR1, FAM89A, STXBP6, NDST1, POU2AF3, AMIGO1, LIPM, C1QTNF4, TMIE, MSH2, SIX3, FSCN1, SYN1, UGT2A1, PALM, CAMK1G, OSBPL6, TSPAN1, VWA7, CACNB1, PKDCC, MFGE8, C22orf15, SSTR3, GPC6, UNC5D, IRF2BPL, PTMS, BHMT2, MSX1, MRAP2, VSNL1, ANOS1, ZNF219, MZT2A, NEGR1, MNS1, SCN1A, MACROH2A2, SLC39A4, ELMOD1, MALRD1, ITGBL1, TMEM91, PCDHB15, SEMA4F, SPX, SMIM10L2B, LRRC39, TCN2, TMEM132C, FNBP1L, PRCP, RAB27B, DCLK2, SLC17A3, TUBA4B, ASIC4, ANXA9, ZNF771, ZFYVE9, MSH6, GUCA1C, SLC27A6, ABLIM2, BICDL2, LRRC71, DCT, ADAM32, EEF1A2, TMEM109, CFAP221, EPPK1, FUT9, ZFTA, SCG5, EDARADD, RIMS2, CRYM, MOSPD3, CRYZ, HPCA, TUSC3, SCN10A, IDH3A, GRIP1, CADPS, TUBA1A, HCRTR2, PCYT1B, TSPOAP1, BAMBI, GPSM2, AMHR2, CNGA1, NDUFS3, CCNP, GPAT3, MAPK8IP1, SEC14L6, FAM181B, CABP1, NEDD9, B3GALT5, PAK5, GOLGA6L4, KNDC1, SLC35A5, ATP2C2, ZYX, DSP, EPB41L1, NXF2, WDR64, COLGALT2, SBK1, C1QTNF7, NRXN1, SLC12A5, NDFIP2, ST8SIA5, LTBP3, ANKRD18B, PPME1, NEURL1B, OGN, ASRGL1, MCAM, TUBB2B, SYT12, AASDHPPT, NUPR2, ZBED2, MARCHF4, TSPAN2, INSYN2B, GAL3ST1, STMN4, KLHDC9, GPRASP2, RAI1, GPRIN1, TM7SF2, ZFHX2, DZIP1L, NLGN1, MUSK, LIPN, C4BPA, SLC26A8, THNSL2, ZNF208, KIF4A, ZIM2, CTNNAL1, ME1, AJAP1, CDHR3, UPP1, PLCXD2, WDR72, ADAD2, USP2, ARHGAP42, FDX1, STX1B, RGS13, SNCA, NLRP2, GPER1, SEPTIN5, KRT222, MELTF, REEP6, EPS8, FRMD4B, ANKRD6, MGAT3, EPCAM, FEV, GLCE, TRAF5, FHOD3, NHSL3, CHID1, KIF21B, CFTR, AQP11, PPP1R26, LRRC7, SSX2IP, RAMP1, CD9, HSPA8, COL25A1, ABHD1, TMEM151B, ADAMTS20, SMOC1, EGR3, CDH3, MINDY1, RIMS3, TMEM190, FAM229A, SLC22A15, MKRN3, ANKRD50, PDGFD, APOB, NDUFC2, ASXL3, SNAP25, LRRC42, CADM2, ACTN1, UBE2F, KCNK9, ABAT, CIBAR2, FSD1, DHCR7, TAC4, FLRT2, SNAPC2, N4BP2L1, KTN1, TRIM67, SMIM10L2A, AMIGO2, DDX17, FSD1L, A2M, HDC, FCHSD2, ELOVL2, PRR36, CHL1, ZBTB7C, SYNPO, PPM1J, MACIR, MYADM, LRRC61, PHYHD1, ZNF804B, RESP18, ATRNL1, CRAT, CNKSR1, FOXO6, FAIM2, MCF2, TMEM59L, BAHD1, SYNE4, GRIK4, CDK20, RAB6B, DACH1, GPR61, PTPRH, CCDC86, JADE3, ITPR2, POU6F2, ACTC1, AKR7A2, RSPH9, ABHD14B, SAT2, PLCD3, BOC, PIANP, HPN, ORMDL3, STMN1, CELA2B, STEAP3, LGALS3BP, KCNC2, DUSP14, GDPD2, NREP, TIMP3, POMGNT1, DHCR24, MPL, WSCD2, ANO5, DOK6, ITGB6, FRMPD2, NDRG3, PLEKHA7, KCNH7, SPMIP5, NPM2, HMCES, KIF9, GTF2H5, BST1, ITGA3, DMD, BTBD8, HDAC1, EPHA6, TRAPPC6A, HSPB7, TSTD1, GLRB, RUSC1, CSTPP1, GUCY1B1, MAP3K20, PPARGC1B, CKMT2, ETNK2, WNK3, CADM3, ERLIN1, NCS1, DPYSL3, AMER1, C12orf75, CD164L2, PTCH2, TAGLN3, ODAD1, CBX6, SSBP4, RASGRF2, SPTBN2, FOSB, TCERG1L, DNAJB4, CDH8, LRRC4C, SLC2A13, TPPP3, TMEM108, L3MBTL3, PAM, PSD3, PHLDB2, RNF207, ACER3, MAP2, KIAA2012, SLC35E4, CCDC69, CDH12, PEG10, GLT1D1, H2BC5, ADAMTS5
